Gene lists read by software from the paper's tables and supplementary files (Rummagene). Names were converted to human gene symbols, whatever the organism studied; row order is not kept.

Genes (6): C2, C3, C4A, C5, C6, C7
Column: RA-013-D3RA06782C.nxml--Compound

Paper: PMC10618938
